Gene lists read by software from the paper's tables and supplementary files (Rummagene). Names were converted to human gene symbols, whatever the organism studied; row order is not kept.

Genes (12): C2, C3, C4A, C5, C6, C7, C9, CD1A, CD4, HMX1, RLN2, SLC25A5
Column: v1.xml-Table_1-Participant_group

Paper: PMC13647005
